Paper: PMC9329682
Gene lists read by software from the paper's tables and supplementary files (Rummagene). Names were converted to human gene symbols, whatever the organism studied; row order is not kept.

Column: dddt-16-2365.nxml--Gene_Symbol
Caption: (AFP), somatostatin (SST), alpha 2-HS glycoprotein (AHSG), orthodenticle homeobox-2 (OTX2), and neuropeptide Y (NPY) (**Table 1**)  The Top 10 Hub Genes Identified from the Topology Analysis of the PPI NetworkALBINSGCGF2ISL1AFPSSTAHSGOTX2NPY
Genes (10): OTX2, AHSG, INS, GCG, F2, NPY, ISL1, AFP, ALB, SST
